Gene lists read by software from the paper's tables and supplementary files (Rummagene). Names were converted to human gene symbols, whatever the organism studied; row order is not kept.

Genes (34): DOLK ZNF587 PCSK5 ANGPTL4 GADD45A GRHL3 MT1M FCGBP OSMR ADAMTS9 HILPDA VEGFA GNA14 PLGLB1 CEP41 PRELID2 CFAP276 CTAGE6 FAM194C LGR6 LURAP1L HAMP CDH3 RFLNB USP51 SOCS3 SERPINA3 HKDC1 MT1X NTRK1 SMTNL1 SFN CCL4 IL33R
Column: mmc1.docx-2-TABLE_S2A

Genes (282): NAA40 PIRT DNAJB1 PGAM2 MAP3K6 PTPN2 NUPR1 BMPR1A S100A11 TMBIM1 ZNF805 RHPN2 CD163 PDLIM1 IFITM1 DSC2 NSMAF IER5L NNMT DSE F3 THBD CD93 FSTL1 RBM27 SBNO2 RELL1 CD59 BACE2 TMEM176B GLIS3 GADD45A P4HA2 COL4A1 NFKB2 APOL6 EPHA2 FAM13B FAS STEAP3 STC2 FERMT3 VASN FEM1C TIFA GNA14 TGM2 TYMP FABP5 TUBB6 CASP4 SYNM FAM20C CRISPLD1 ADAMTS9 VEGFA STON1 PIM1 APOL4 ALOXE3 MYC CRHBP RERGL TNFRSF1A GBP3 CEBPD ATXN7 STAT3 CLEC2B EMP3 YBX3 NAV2 TNFSF13B SERPING1 GJA4 SQOR HSD3B7 SERPINA1 DTNA LSM6 SMUG1 MT2A ANP32E ADM S100A10 CHSY1 HILPDA ASPH CP SLC10A1 SELP SIGLEC14 SPHK1 LTF ZFP36 MGST1 IL1R1 MAFF LIMK2 C1R PTPN22 NAMPT RGS16 SLC25A37 CISH EMP1 ICAM1 THBS1 GLRX JAK3 FCGR3A RHOC IFITM3 PDZK1 RAB13 SORBS1 ALPK1 ACTRT3 MT1X SMAD1 MDK SLC44A3 TIPARP IRAG1 C2 PDLIM4 SLC11A1 CDK2 MS4A6A TM4SF1 SIX4 GADD45G PRRX1 EZH2 UNG LILRB3 AQP4 BHLHE40 CRH YTHDF1 IL15RA ACSS3 TEAD3 CNN3 GFPT2 SPRY4 PLSCR1 SERPINE1 A4GALT CHI3L1 TAP1 TRAF3IP2 SLCO4A1 EDN3 CDKN1A MFHAS1 TEAD2 TPST1 MTHFD2 ARHGEF35 FCGR1A DENND2D IL1RAP ANXA2 RAB20 TUBA1C BAG3 CASP1 WWTR1 CLU GBP2 RFX4 CD14 FCGR2A NOD1 TMEM132E STOM ST8SIA2 RAC2 COL22A1 MAN1C1 TRAF6 MAOB CSTB HMOX1 ANGPTL4 SEC24A C1S PPP1R3B IL33R SLC17A9 TIMP1 AHCTF1 HAMP EDN1 HSPB1 C1RL FPR1 PNLDC1 PYGL STC1 SFN BOC SERPINA3 TNFRSF10D PDPN FGF2 PPRC1 TGFB2 PNRC1 PSTPIP2 SLC39A14 IL4R MYO1G C1QTNF1 SIGLEC9 CASP7 MT1M CFI DTX3L MPZL2 KCNE4 SMTNL1 TCAF2 PLOD2 OSMR TLR2 RIN3 EMILIN2 CD44 KIAA0040 STEAP4 SERPINH1 SOCS3 NPAS4 MYZAP TRIP10 PML FUT3 AEBP1 DDIT4L PLSCR4 SLC16A3 CD247 NUDT16L1 LGALS3 G0S2 SOD2 BDNF BCL3 ANO6 ASAP3 ATP6V1B1 TMEM176A MR1 FOSB IFNLR1 DDIT4 MFAP5 IFI30 AHCYL1 DEPP1 ARID5A RUNX1 ZNF292 RDH10 PPP1R18 SEMA4B GBP1 S1PR3 ETV6 BMPR1B ABCG2 CEBPB TNFRSF12A CTAGE6 IFITM2 ITPKC IL1B HIF1A KLHL3 GPR4
Column: mmc1.docx-3-TABLE_S3_TABLE_S3A

Genes (19): PLA1A SEMA3F ICAM2 SOCS3 TMEM45B ADAMTS1 PUDP TNFRSF10A CNN2 PLEKHG1 HSPA1A ADGRL4 HSPB1 PTGER4 DNAJB1 NOS3 VASP ORAI1 SELE
Column: mmc1.docx-6-Gene_Name

Genes (36): LRRC32 ARC HAMP ANGPTL4 MT1M F7 VWF TM4SF1 LAMB3 KANK3 IFITM3 KIAA0040 STON1-GTF2A1L TMEM187 RTL1 HILPDA ADM RFLNB TTC32 IL1R1 TGFB3 IFITM2 DDIT4 SLC2A4 STARD8 MT1X IFITM1 DEPP1 FPGT-TNNI3K CLDN5 PGGHG CDK2 OSMR FLT1 SFN ADAMTS9
Column: mmc1.docx-8-Table_S7

Paper: PMC12274802
